Paper: PMC6667889
Gene lists read by software from the paper's tables and supplementary files (Rummagene). Names were converted to human gene symbols, whatever the organism studied; row order is not kept.

Column: or-42-03-0895.nxml--Unnamed_0; or-42-03-0895.nxml--Gene
Caption: Table SIV. The survival analysis results of the WNT family genes are shown in **Table IV**  Survival analysis results of the WNT family genes in the TCGA validation cohortGeneWNT1WNT2WNT2BWNT3WNT4WNT5AWNT5BWNT6WNT7AWNT7BWNT8BWNT10BWNT11WNT16
Genes (14): WNT10B, WNT2, WNT1, WNT6, WNT5B, WNT2B, WNT11, WNT8B, WNT5A, WNT3, WNT7B, WNT7A, WNT16, WNT4
